Gene lists read by software from the paper's tables and supplementary files (Rummagene). Names were converted to human gene symbols, whatever the organism studied; row order is not kept.

Genes (8): CD46, CD47, CD55, ENTPD1, HMOX1, MUC5AC, PROCR, TFPI
Column: 41598_2020_66311_MOESM1_ESM.docx-0-
Caption: these differences were not statistically significant (possibly because of the small numbers) (Supplementary Table **1**)  Supplementary Information

Paper: PMC7300119
